Gene lists read by software from the paper's tables and supplementary files (Rummagene). Names were converted to human gene symbols, whatever the organism studied; row order is not kept.

Genes (1615): XPO6, PCIF1, NCAPD3, HJURP, SMARCAD1, MDC1, BRMS1L, USP6NL, SPINDOC, LIG3, EEF1D, PPHLN1, ARHGAP35, PIAS2, ATN1, DDX42, NDRG2, STX4, DDX55, PPIL4, RNASEH1, PGRMC2, SORBS3, TIMM8A, NHSL1, ATRX, CGN, MIA3, USO1, SKIC2, BCR, NUP107, SLU7, RNF20, SMARCE1, BCL2L13, PHF8, WDR11, LSM14A, PATJ, DBNL, TECPR2, MAP1A, LEMD3, AXIN1, MCM9, FYTTD1, EPB41L2, TSLIG2, TAOK1, GOPC, DPYSL3, UBE2J1, APPL1, LIG1, CAPZA2, RPRD2, MATR3, HDGFL2, SKA3, FANCD2, SETD1A, PPP6R1, HMGXB4, NAP1L4, STRN3, SIN3A, HNRNPUL2, ARK2N, EZH2, CTPS2, KIDINS220, CCNH, ZBTB7A, PWP1, PGRMC1, BET1, ATG16L1, FLII, GAS2L1, HUWE1, MGA, DLG1, PTMA, SNW1, PIAS1, CIRSR, TLE1, TCEAL3, ACIN1, IRF2BP1, FAM117B, MAP2K2, PTGES3, DCUN1D5, AHNAK, MAPK1, NIFK, LEMD2, FRA10AC1, CFL2, SAP30, MKI67, DCLK1, R3HDM2, RALY, RAB6A, MEPCE, APC, ASAP1, STK10, ANK3, PYGO2, DIS3L2, ARID4B, PHRF1, FKBP3, MIIP, TOPBP1, FAM169A, SNAPIN, DUT, RSRC2, F11R, CEP170B, BLTP3A, KIF1A, MPLKIP, RBM19, BNIP2, TOR1AIP1, LRRFIP1, ZFR, DYNC1LI2, MCM2, FSD1, BUD13, PSMD1, MTBP, CHTF18, RRP15, DDX20, U2AF2, MICALL1, HDAC1, HDLBP, NSRP1, SETX, PRPF38B, HARS2, HIRIP3, CCAR1, PRRC2A, RETREG2, NOL4L, HSPH1, NKAP, PPP1R10, ZNHIT3, RICTOR, PPP1R35, PARN, GTF2F1, GAPVD1, NUP35, KDM1B, THOC5, MOV10, ABRAXAS1, WDR26, RAD23B, SNTB1, LATS1, DOP1B, PSEN1, YAP1, BLOC1S3, COG4, PCDH18, CCNL1, RNF113A, WIZ, RRM2, WASF2, SSB, MTX3, ZNF106, UBE2Z, MAP1S, TRAPPC10, SIK3, CCNB2, VPS13D, MEF2D, PRRC2B, PARD6G, ROCK2, LMO7, ZNF217, PAFAH1B2, SLC35B2, NUP205, RALGAPA2, POLDIP2, VCL, KIF11, EBAG9, HMGN1, GPS1, ANKHD1, NOP58, U2SURP, MTMR2, RBM33, SF3B1, RSRC1, OXSR1, TACC3, GOLGA4, ZC3H11A, DPM1, WRNIP1, ZC3H18, RAPGEF6, CENPF, MPP2, MPHOSPH8, BAG6, TOP2B, IRS1, RANBP1, HERC2, COPA, CTTN, ENTR1, RBM25, MIOS, RAB8A, REPS1, TBC1D25, DNAJC1, GNL1, COPB2, MCM6, UBR5, SH3BP5L, GORASP2, MAP3K2, MARK2, NUCKS1, BCL2L12, SLC7A11, GAK, GTF2I, TMSB4X, PSMA3, BUB1, SRRM2, RRP9, H1-3, EIF4EBP1, QSER1, CHCHD3, EME1, PCDH7, FBXO4, CLIP1, PRKAR1B, KHSRP, SLTM, USP39, PDHA1, CTNND1, TRIM24, WDHD1, AKAP12, PANK2, CTNNB1, GSE1, COG1, PCF11, BMS1, IPO5, G3BP1, PURB, CAD, HDGFL3, ITSN1, THOC3, CARHSP1, PPA2, EXOC1, LAT2, NES, SARM1, NUP88, HACD3, PNN, DDX54, METAP2, DCAF8, NFIA, XRN2, ATP2A2, SIPA1L1, DNAJA1, EFHD2, ATF2, ROCK1, VIM, TOMM34, PTPRA, SRPK1, LIMCH1, FIP1L1, MFF, SAC3D1, OCIAD1, FKBP15, HCFC1, UNG, ARHGAP4, L3MBTL2, CNOT2, BDP1, PPFIBP1, NUP210, SON, BIRC6, ILKAP, RNF2, AAGAB, PIEZO1, CCNY, MAD1L1, RPLP2, SNRNP200, ARHGEF11, CAV2, DDX46, SKP2, SETDB1, EVI5, PKN2, PRKDC, RPS3A, ARHGAP5, UBE2O, MAX, PAICS, SURF6, GCFC2, NAA10, RNF213, TACC2, ZNF639, CDV3, RBM26, SF3A1, WWTR1, ZNF638, LRP4, FARP1, ARID3B, MAP4K4, UPF3B, LPIN2, SLC16A1, MAP2, PALMD, CWF19L2, DENND4C, RAB7A, FTSJ3, NCAPG, SMN1, HLTF, PAXX, TCF3, BACC1, ARID1A, MACIR, CDC26, AIFM1, MARK3, NASP, KLC2, EPHA7, KPNA3, WAC, SFSWAP, CERS4, CLNS1A, GIGYF2, ITPR3, BICRAL, CRTC1, SCAF4, TSPYL2, RAD9A, RPS6, SEC22B, DEK, TGS1, REEP3, MED24, PHKB, ZC3H13, ARHGEF16, NOL9, NOP2, BRD8, RANBP3, DIDO1, MCM10, LPIN3, MECOM, SLC20A2, BRD3, THRAP3, MTMR12, POU2F1, UBA1, ANKLE2, NUP50, API5, RTN3, SLC4A1AP, FBXL20, NUMB, MAGEA4, BCLAF3, TPD52L1, RABGAP1L, TTF1, BAZ1A, PPP6R3, SUMO1, EFTUD2, CLPX, PDLIM4, GJA1, RNF214, EDC3, MYH10, MED9, BCKDK, NUP98, RBM14, RLF, CDYL, IGF2R, HNRNPLL, PYCR2, MAP7D1, STAT1, SUGP1, PRKACA, OTUD5, VIPAS39, NEDD1, EP300, TOPORS, SSRP1, OSBPL11, TRPV2, EFCAB7, PA2G4, SRGAP2, HNRNPH1, PALM, ITSN2, TASOR2, PBX2, WDR33, ILF3, ACAP2, TMX2, C1orf52, HMGCS1, LARP4B, ASCC2, CCDC9, PROSER2, DIP2B, SRSF5, MAPKAP1, FKBP5, TBC1D1, OSBP, KGD4, SPIRE1, RPS2, STT3B, ARRB1, DNAJC21, CCDC86, SH3KBP1, SCAF8, LUZP1, UTP20, CRK, EMSY, KMT2C, ZNF609, EPB41L1, ID2, TNS3, TLE3, TBC1D9B, CARMIL1, SRSF10, RPAP3, ZMYM2, CUL4A, NUP160, CCDC82, MPZL1, BRD9, ATG9A, AATF, MAPT, AGFG1, USP48, CDK1, BPTF, TWF1, SLC4A7, MCM4, RBM8A, RBM17, DARS1, CHERP, SOWAHC, ARHGAP12, ARFGAP2, PML, PRPF38A, JADE3, EIF4B, EHBP1L1, KIAA0930, HDAC7, PPP4R2, SUPT20H, PRPF40A, PCBP1, YTHDF2, THAP12, CLASRP, TMEM87A, PLEKHG2, SEC61B, GPATCH2L, PPP2R5D, KDM2B, MORC2, SRSF2, EXOC7, EIF4G1, ADD1, UTP3, SIRT1, RPTOR, SCAMP3, DPF2, TMEM51, BAG3, OGA, BRD4, DOCK7, JMJD1C, KMT2B, ERF, TMOD3, ATAD1, PRKCA, PGM3, ZEB2, DAP, SAE1, CDH10, CDC23, CANX, CSTF2, EIF5, PIK3C2A, SF3A3, AVEN, FNBP4, RALGAPA1, VDAC1, NEMF, PEX14, RAB11FIP5, KHDC4, EHBP1, PCBP2, SRSF3, CLK3, LRCH4, CHLSN, PABIR2, VPS51, RBSN, ILRUN, STIM2, SAP30BP, TPX2, XRCC6, TFDP2, SMC4, MCRS1, ALKBH5, CLN3, RTF1, PSMF1, ZFYVE19, SETD2, ZC3H14, SAP130, ULK1, TXLNA, BOD1L1, KMT2D, RBBP6, NFRKB, EPRS1, LNPEP, TLK2, RBM5, SSH2, CLUH, TMEM131, GPHN, SPAST, SMG7, CLSPN, PRRC2C, HEXIM2, SRRT, PRKAR2A, PI4KB, DHX34, PALM3, CHMP3, BYSL, MAPK14, ADGRL2, MCM3AP, PRKRA, HMOX1, VPS26B, USP9X, PHLDB1, MGME1, WDCP, BAZ2A, SMARCC1, LARP4, MMACHC, WDR44, ZC3H4, SRP72, CPD, OGFR, RPS6KA3, XRCC4, ARID3A, BABAM1, SCAF11, RFFL, SMG9, MYO5A, HS1BP3, EHD1, SUPT5H, PWWP2A, GTF3C4, CDCA3, RPS27, ACLY, ATAT1, GDAP1, TASOR, DGCR8, CNOT4, TPMT, IARS1, LRRC47, STRIP1, KDM2A, SSBP3, WNK1, YLPM1, MED12, CD2BP2, EIF3A, MYO18A, TPR, WASHC2C, CCDC43, DAXX, PHF2, WAPL, PKP4, NOM1, MINK1, RPL12, RBBP5, IVNS1ABP, TFPT, ERCC5, FOXK1, PSIP1, PAGR1, THUMPD1, USP8, NUP214, AGGF1, WDR77, PRKAB2, SMIM13, FAT4, ZNF655, MARCKS, ATF7, ANAPC1, INPP5F, ZNF281, TMEM94, UBL7, AAK1, FUNDC2, LRCH3, TRA2B, DDX47, TRA2A, ZMYM3, SLC23A2, KDM3B, USP34, BCKDHA, SGTA, ADAM9, AKAP11, NIPBL, GBF1, CHD4, STUB1, CCNYL1, PUM1, TTYH3, PCYT1A, GTPBP4, TSC22D4, ARHGDIA, PRKAR1A, SCFD1, GAPDH, RBM15B, LARP7, CAMSAP1, PHAX, ANK2, ZDHHC20, MIER2, USP10, ITPRID2, USP14, USP7, MARCKSL1, THOC2, KRR1, AKAP13, TOE1, SHC1, CHD7, RTN4, STK26, ZFP91, QSOX2, VDAC2, TADA3, SNX1, GTF3C3, DHCR7, ZRANB2, BCL11A, SIRT2, WEE1, SUPT16H, NELFA, TRPS1, RPS6KC1, RIOK1, ABCF1, ATL2, ZNF318, DHX29, SP100, AMFR, IRF2BPL, FXR1, NF1, SCAF1, CIT, MYH9, DBN1, FOXK2, CHMP2B, PFKFB2, STRN, SSX2IP, STAU1, APEH, LRWD1, EPB41, UPF1, EPN2, POM121C, WIPF2, UBR4, PDAP1, NELFE, HNRNPA3, TP53BP2, TOMM70, IGF2BP2, ISY1, NELFB, MYO9B, PPIG, TFAP4, YAF2, ESCO2, ZFP36L1, SEC16A, MTFR1L, CDC42EP4, EIF4G3, SYMPK, CCNK, PLEKHA5, BCL9L, LENG8, NHERF1, SENP7, AAAS, RRP12, MPHOSPH10, NRBP1, ZBTB40, TBC1D22A, PCNP, RPL23A, SPTBN1, SGPP1, CIZ1, MAPK3, FXR2, CDCA8, VCPIP1, EIF5B, ADAM17, FOXO3, ARGLU1, CHAF1A, MRGBP, PHF21A, RING1, SPTAN1, ASH2L, DST, HDAC2, SRRM1, GOLGA5, MED1, RIC8A, PIKFYVE, TRAPPC12, NUMBL, NSFL1C, NFIB, USP47, PRPF31, USP20, NRDC, CD44, SND1, SRSF6, EAPP, PPP1R7, NEDD4L, PTPN1, PRR12, PRKAB1, SNRNP70, DFFA, NCOA5, CLASP2, TPI1, SLC26A2, TOMM22, ABRAXAS2, BET1L, NUP93, CAMSAP2, ESF1, INTS10, FNDC3B, CDC37, LRBA, DDX3X, AKAP1, CLK2, XPC, RAD18, USP24, PHC2, NAF1, TOP2A, GPATCH2, RIOK2, BMI1, HSP90AA1, YBX3, TCEA1, YJU2, MTRES1, BRF1, NCOR2, IRF2BP2, SF1, DSN1, ESYT2, ZNF579, SUCO, DENR, BRAF, POGZ, CBX5, HNRNPK, PAK2, NOL8, RELL1, RER1, RBM20, MYPN, AHCTF1, NUMA1, ADSL, WTAP, ARHGAP1, LMNB2, DVL3, PPAN, LEO1, FGD1, SPAG9, GATAD2B, CHD9, MYSM1, SYNJ2, SNTB2, CHD8, POP1, AHNAK2, EIF3B, TOM1L1, TERF1, H1-2, KAT7, TMEM230, RC3H1, SUZ12, CBARP, CALU, EI24, RPS17, YEATS2, MYBBP1A, TRIM28, FAM177A1, DDX10, ZYX, UNC93B1, GTPBP1, NCOR1, SPEN, WDR75, TERF2, CAMSAP3, TJAP1, PBXIP1, STK3, HNRNPC, PRPSAP2, MAP1B, HNRNPUL1, C19orf47, TFDP1, TAF7, RAVER1, PATL1, IBTK, PFKP, MRE11, INF2, SRC, PACS1, BICRA, TMX1, SAP30L, PNISR, ACBD5, RETREG3, BRD2, ERCC6, MIDEAS, RFC1, CTPS1, TBC1D5, ISL2, DTD1, TMCC1, LASP1, HMG20A, NFATC2IP, DDX24, MTDH, EPS15L1, EXOSC9, LMNB1, SRSF11, PRPF40B, OPHN1, PACSIN3, ARL6IP4, BBX, LIN37, BCLAF1, ACSS2, MAPK1IP1L, RCOR3, KDM1A, CDK13, NHSL3, MSH6, PRPF6, CAAP1, PGAM1, NOP14, SACK1H, NAB1, DCTN2, BAP1, SERBP1, HNRNPL, MAP3K20, PDIA6, PDXDC1, DOT1L, STAG1, NOPCHAP1, PNMA8A, SLC39A3, MIA2, RALBP1, PSMD9, SNX27, ZBTB3, TMEM201, TGOLN2, CPSF1, RNF185, NMT2, RSL1D1, MTA2, DCP1B, CAVIN2, HSPA4, ARHGEF40, XPO4, PODXL2, NUP58, FAM53C, SBNO1, NBN, NDRG3, KIF3A, CAP1, EXOC2, WDR20, HP1BP3, NCKAP5L, PSMD2, CNNM3, RRBP1, NSUN2, GMPS, UBAP2L, FAM174C, NCAPH2, SRSF1, CLINT1, SMC3, BSG, CRTC2, CPSF2, SYNRG, MLF2, NOC2L, PDCD4, TP53BP1, PGK1, PAK1, RBM23, ASMTL, DKC1, TAF12, MCRIP2, MAP3K7, PTDSS2, HELB, PXN, CDC42BPB, STK4, PHKA2, LAMTOR1, RRP1B, HSF1, TCOF1, SAMD1, FAM193A, GPN1, OTUD4, SLC38A1, TOX4, ARHGAP17, RIF1, EPHA2, VAMP4, NONO, CHD3, GPATCH1, ABI1, AFDN, IGF2BP1, TBX3, SDAD1, ALDOA, VPS50, SZRD1, ZNF280C, KIAA1143, MAVS, RCC1, IKBKB, UTP14A, TMF1, EAF1, CDK7, HSPB1, WDR62, DNMT1, EIF2A, PUM2, SDE2, ADAR, EIF4H, SRPK2, MAPK8IP3, HNRNPAB, TMEM164, TMX4, PRMT3, CEP43, EIF2B4, PNKP, PAXBP1, PTMS, TAF2, DCP2, MPHOSPH6, SMARCA1, SUPT6H, RHBDF2, PIP4P2, H1-5, CTR9, LIN54, MYO1C, MCM3, ERBIN, DCAF6, RANGAP1, PAK4, RCOR1, NIBAN2, PRDM2, EEF2K, CDC20, NGDN, LSR, AMPD2, CCM2, PPP4R3A, SEC62, POLR2A, TRIP10, PPP1R3D, EIF4A3, PCLO, RRAGC, CERS2, MDN1, ARAP1, PEA15, ANKRD12, LMNA, NACA, TK1, EDC4, UFD1, RBM6, TMEM63C, ANKRD11, ZNF784, DCP1A, TALDO1, FERMT2, CTDP1, RALGAPB, SUDS3, SMARCD2, RERE, DNAJC5, SURF2, GDI2, GTSE1, ETV6, HMGA1, RBM12, USP40, TICRR, MTOR, MACF1, EML4, ZC3HAV1, YTHDC1, CEP112, GRIPAP1, SUB1, ADD3, PRP4K, GYS1, C2CD2L, SCML2, TERF2IP, CDK12, CCT6A, CDC5L, C2CD5, HNRNPU, EIF3J, MYEF2, RANBP2, EIF1AD, PSRC1, SCRIB, ZNF768, WDR70, LIN9, ABCC5, CCDC6, CLTA, ADNP, CMTR1, MIER3, MTF1, ANLN, DTL, PABPN1, RBM39, EMD, RB1, NXF1, ZC3HC1, CFL1, PIAS3, SAFB, PARD3, CWC22, CEP68, RPRD1B, ATP2B1, SIPA1, SLF2, CLDN11, PDS5A, BRCA1, RMDN3, BCOR, ABLIM1, SLC9A1, AKT1, EIF3H, SF3B2, TRIP12, SRSF9, ANKS1A, FAM171B, RPS6KA1, PPFIA1, TTC33, PRPF3, FAM234B, AP3B1, C2CD4C, WRN, C1QBP, HDGF, PDS5B, ZNF830, TUSC2, GTF3C1, KNOP1, MCMBP, MTCL2, NOLC1, CEP170, TPD52L2, ERRFI1, RBM7, SQSTM1, BORCS5, MLLT10, POLD3, HBS1L, MLLT1, ANKRD13D, SEC31A, FUNDC1, FCHO2, RAPH1, DDX51, SARNP, LRRFIP2, POLR1F, SYAP1, HEXIM1, ZNF687, ATG2B, CEP131, UTP18, PI4K2A, RBL2, NCAPD2, BAZ1B, RPL30, CHD2, RANBP10, ARHGEF10, ANAPC4, KIF2C, INTS1, DDX21, CPSF7, PSMA7, YTHDC2, EP400, RAF1, YY1, OSBPL9, HABP4, HSP90B1, MTA1, PPP1R12A, TFIP11, WIPI2, EPS15, H1-10, YRDC, BAIAP2L1, PPIP5K2, KRI1, MXRA7, BRPF1, REPIN1, CAVIN1, NECTIN1, PTPN2, AFF4, HSD17B4, SLC35H1, DYNC1H1, ZNF592, MYBL2, ATXN2L, PRKAR2B, JPT1, WBP11, THOC1, KPNA2, LRP6, ARHGAP32, LYSMD1, EIF4ENIF1, EIPR1, SERINC1, NUFIP2, TP53I11, MFAP1, MIEF1, RAB11FIP1, CEBPZ, ZBTB21, AKT1S1, NMD3, EHMT2, KHDRBS1, MPRIP, PHF6, DYNC1LI1, RBM10, DNM1L, PPP1R14A, LARP1, RASIP1, GIT2, TBC1D10B, TMPO, NAB2, RPL34, YWHAE, OSBPL8, CYBRD1, PLEC, RAB12, ZEB1, UTF1, TAF6, MAP4, SMARCA5, KTN1, SART1, C9orf40, WARS1, NUCLEOLIN, ANKRD17, GPBP1, BAIAP2, CLASP1, EEF2, DENND1A, PRRX1, ZNF608, ZCRB1, CDS2, TBX2, SCAP, DSTN, TRAFD1, REEP4, ABI2, IWS1, HSPD1, SNRNP27, UBXN7, GIT1, MINDY2, VIRMA, FNBP1L, DHX16, DDHD1, STIM1, ALDH1A1, RBM15, NKTR, TLN1, CNOT12, TBKBP1, UIMC1, SENP3, TGIF2, LAS1L, MAGED2, RBMX, SYNJ1, PELP1, SH3GL1, SMG1, USP1, ZNF185, ZDHHC5, SLC4A2, CTNNA1, SLAIN2, PHACTR4, RLIM, FNBP1, PPP1R18, FLNA, CDCA7L, TJP1, MSL3, VGLL4, ABL2, ARHGEF18, ARFGAP1, PITPNC1, MTCL1, EIF2S2, SLC12A2, SNIP1, OFD1, STMN1, HDAC4, PRCC, FAM53B, FHOD1, ATXN2, DVL2, NUP155, CCDC88A, SAMD4B, NRBF2, YBX1, STX6, NUP188, ATF7IP, GPATCH8, CRTC3, PPP1R13B, GPALPP1, ADGRG6, ARHGEF2, PCM1, EPHA3, ARFGEF2, PRKD2, CIC, PTS, NUDC, ZMYND8, SKP1, TACC1, CENPA, GATAD2A, PTPN12, HNRNPA2B1, C9orf78, ARID4A, SLC39A10, YWHAZ, HNRNPD, AEBP2, WRAP53, CASC3, WWOX, CHAMP1, MED19, ASPSCR1, RPS3, KMT2A, ZMYM4, EFR3A, NFIC, KIF4A, RTTN, NOP56, DTNBP1, HNRNPA1, USP15, MCRIP1, JUNB, CHAF1B, EEF1B2, NAP1L1, GZF1, RABL6, VAPB, RFX7, DDX41, SET, RBM12B, MRTFA, C1orf35, HTATSF1, XRCC1, TXNRD3, JUND, YWHAQ, ARFGEF1, PABIR1, TRIM33, ALS2, DNAJC2, SLX4, ARAF, NBAS, FAM219A, SMARCC2, MON1B, NPM1, EIF3G, POLE3, CCAR2, CLDN12, HNRNPDL, LIMA1, KLC1, ACACA, SNX15
Column: 41698_2022_296_MOESM3_ESM.xlsx-11-Gene_names
Caption: We were able to quantify 10,47**2**  Supplementary_table_2

Genes (1494): RANBP3, FUNDC1, KPNA3, MAPK1IP1L, SNX1, EIF3B, UBR5, INTS1, STUB1, PODXL2, C9orf78, CLASP2, UBR4, CD2BP2, SNW1, H1-10, NF1, MCM3, SCAF11, AKT1S1, SETD1A, PRPF40B, SMG1, EDC4, DDX3X, ABRAXAS2, DTD1, PKN2, NMD3, SOX2, PABIR1, ARID3B, MIER3, CDC37, MICALL1, MLLT1, IBTK, EIF5B, NUP58, PML, SCAF8, RPS3, PRKAR2A, ARHGEF2, CHAF1A, CDC42EP4, PAICS, PBX2, HACD3, RPS27, TERF2IP, BRPF1, MFF, PRP4K, PKP2, PRKAB2, BAZ1B, PHRF1, SAMD4B, WRNIP1, RBM10, LSM14A, U2SURP, THOC2, RRBP1, TFDP1, FOXK1, KRR1, AEBP2, AMPD2, SIK3, VAPB, NOM1, PPHLN1, NBN, DSTN, STRN3, EFHD2, PTPN1, SRP72, DFFA, QSOX2, CDK12, SMARCAD1, PHLDB1, MCM3AP, PLEKHG2, PSIP1, TCEA1, SH3GL1, CCNH, SENP3, TOE1, ARHGAP5, RCOR3, CBX5, KIF11, SLC4A1AP, ATN1, NUP93, VPS13D, WRAP53, ZNF608, KIF1A, AAAS, POLE3, KIAA0930, CEP170B, XRCC1, NONO, RABGAP1L, POU2F1, HDAC1, PTPRA, C1orf52, EIF4G1, PPP1R35, STRN, RIOK1, RPRD2, ESYT2, ASMTL, DNAJA1, RMDN3, ZMYM4, XRCC4, ATAD1, SLC1A5, CTNNBL1, PPA2, TRA2B, KDM2B, PRRC2B, RPLP2, EIF5, GAK, PAK2, SNRNP27, NCOR1, ZFP91, POLDIP2, HUWE1, SPEN, AATF, BACC1, COPB2, FAM53B, RPTOR, NSL1, C1orf35, AKAP11, PDS5A, EXOC2, HMG20A, PRCC, ZNF609, TPX2, SH3KBP1, PPP1R3D, NUP98, PRRC2A, HDAC2, TRIP10, NOP58, ANKS1A, PDHA1, IVNS1ABP, WTAP, FLNA, ULK1, PARN, REEP3, DDX47, DCUN1D5, ANAPC4, PROSER2, LRCH4, MAP1A, JADE3, BAG6, TAF2, LARP4, CAMSAP1, PGK1, RANGAP1, TJP1, ARID4B, RPS6KA1, BAG3, CPSF2, ATG9A, CIT, YTHDC2, SF3A1, RBBP5, OGA, NEMF, DTNBP1, PGRMC1, NOP2, DOCK7, TPMT, GCFC2, HNRNPAB, FAM234B, TSPYL2, GIT2, ASAP1, ARFGAP1, EML3, SPINDOC, SSRP1, TMX2, EIF3H, CANX, HNRNPK, PHACTR4, FYTTD1, DLG1, PPP6R3, BRF2, DHX16, ZYX, KGD4, NUP155, RNF213, CDV3, PRPF40A, MAPKAP1, SSH2, TBX3, TBC1D22A, INPP5F, ZNF316, DGCR8, SERBP1, SAP30BP, RSRC1, LRWD1, USP15, MSL3, SLU7, SLC16A1, ARAF, MAP2K2, PNN, VIPAS39, SAP130, TBC1D10B, ILRUN, ZNF318, ZBTB21, SART1, ROCK1, USP39, NUP214, SND1, RANBP2, EAPP, KLC1, EIF4ENIF1, TRAPPC10, MTBP, ZFYVE19, GTF2I, FXR1, FUNDC2, LARP7, SRPK1, ADD2, CAPZA2, ZNF185, PHF3, WDR11, TTC33, MPHOSPH8, BAZ1A, RPL34, PYCR2, MOV10, ASH2L, SACK1H, ESCO2, PRPSAP2, ACACA, PI4K2A, THUMPD1, SET, LARP1, LIN37, SUMO1, PRKACA, TCF3, MAPK1, MKI67, VAMP4, CRTC1, PDIA6, ETV6, PSMA3, ATF7, EIF2S2, SEC31A, DDX51, FTSJ3, CARMIL1, PSMF1, GTF3C1, BRD9, ACAP2, NAA10, HDGFL2, RIF1, ARHGAP12, CCNL1, CTNNB1, NUP50, FRA10AC1, VIRMA, ATF7IP, OSBPL11, SPP1, STIM2, PTS, MIER2, SMARCA1, ILKAP, CAP1, MON1B, PGAM1, ZFC3H1, ACLY, ARHGEF16, PRDM2, LARP4B, SRSF6, PPP4R3A, NEDD4L, CWC22, DPM1, PFKFB2, RAD54L2, BLTP3A, IGF2BP2, NKAP, PPP4R2, OTUD5, NCAPD3, RAD9A, LRCH3, PANK2, MPRIP, NUP160, SIPA1, VDAC2, CEBPZ, EP400, CLASP1, PRR36, ADAR, ARL6IP4, RERE, ISY1, NOL4L, MAPK8IP3, SETX, CLINT1, KAT7, WDR33, CEP112, MIA2, HLTF, PTMS, EPHA7, SMARCA5, DIS3L2, BCKDHA, GPATCH1, MIA3, AGGF1, RTN4, STK26, NCAPH2, YWHAZ, ROCK2, EHBP1, RTTN, RAPGEF6, LEO1, UTP3, PHF6, KHDC4, RBM6, SERINC1, EPN2, GTPBP4, SRSF1, PTOV1, MYEF2, ENSA, SNAPIN, PDGFRA, NBAS, ALS2, DCTN2, SAFB, DDX46, YBX3, UPF3B, NUP107, CLASRP, RPS2, CMTR1, NFATC2IP, H1-5, UTP20, CEP68, EEF1D, RBM7, UTP18, NOC2L, CDK13, EVI5, ZNF638, STX6, MECOM, PDXDC1, CRTC3, AVEN, GPN1, STK11IP, PPP1R12A, NKTR, KDM1B, USP48, CHD2, ADAM9, ZNF281, JPT1, RER1, PRPF38B, RBM17, MMACHC, ZNF106, DHCR7, EPB41L2, INTS10, RETREG2, AP3B1, PPAN, ZNF639, ABRAXAS1, WAC, XPO6, SLAIN2, SUPT20H, MFAP1, ABI1, TIPIN, ARHGAP35, NUP188, TXLNA, PRKD2, KDM2A, RHBDF2, MAX, MYH9, COPA, NUDC, CCAR2, SDK2, SMARCC1, LMNB2, MAP4, DAP, SART3, EGFR, SRSF11, PRMT3, FHOD1, LRP4, XRCC6, PNKP, TERF2, BYSL, PUM1, EIF2B4, TBC1D5, CHLSN, THAP12, ADD3, OXSR1, RBM15B, GTF3C3, DCP1A, ZC3H18, PCF11, STT3B, TOP2B, EEF1B2, PGRMC2, CNOT12, APC, SETD2, BCL9L, MRGBP, RELCH, CHD9, TFDP2, RAB7A, CTPS1, RBBP6, EIF3A, ZNF830, RBM26, YWHAQ, RAB12, IPO5, TMEM94, DNM1L, EEF1AKMT1, BCKDK, USP7, UNG, SUPT6H, PSEN1, YEATS2, EPHA2, RPS17, DDX41, KATNA1, STAT1, KRI1, HARS2, TP53BP2, SEC62, PTDSS2, ARHGAP32, NFIC, SCRIB, SUCO, KSR1, TOMM70, UNC93B1, DPF2, SH3BP5L, CLPX, BICRA, RETREG3, HNRNPU, NSRP1, FAM219A, RANBP1, PALM3, RFFL, RAD23B, CHAF1B, ZNF579, TMEM51, PRDM10, CRTC2, SCFD1, CLUH, ESF1, WBP11, NFRKB, THRAP3, RNF113A, RBMX, NASP, FOXK2, PA2G4, SMC3, LIG1, PRKAB1, DNAJC2, CIRSR, PACS1, DDB2, EMD, DCP1B, CAVIN1, ARID3A, LSR, HJURP, CCM2, MARK2, TBC1D1, CDC20, RBM20, CDC42BPB, SHC1, SYAP1, MSH6, DDX55, ASPSCR1, PPIG, TRIP12, FNDC3B, TMF1, BBX, TIMM8A, MYO5A, EIF3J, GDAP1, AKAP1, TAF7, AIFM1, PNISR, PCBP2, DIDO1, MYO9B, TPD52L1, TACC1, MCRS1, NDRG2, AHNAK2, MINK1, WASF2, NSFL1C, C17orf75, HABP4, CHCHD3, TGS1, LSM11, SETDB1, GSE1, NES, HSPD1, CLDN11, CHMP3, RRP9, BMS1, ATP13A3, EPS15L1, APEH, RPS6, UBL7, ARAP1, TASOR2, SGPP1, HNRNPA1, ABCF1, MXRA7, GPHN, HDLBP, NRCAM, MAD1L1, LRBA, RAVER1, DENND1A, AHNAK, VCL, RBM12B, STIM1, SEC22B, UTP14A, LMNB1, CERS4, GATAD2B, CHD8, ABCC4, RNASEH1, PLEKHA5, HSPH1, C9orf40, BRD8, IKBKB, MED19, CCDC88A, STK10, GTF2F1, TMPO, SYNJ2, UBA1, AAK1, RBSN, DST, WDR26, NAP1L4, H1-2, DDX21, MPLKIP, PRRX1, FXR2, AXIN1, CLIP1, LYSMD1, DBNL, SGTA, MYSM1, CCAR1, FBXL20, LEMD2, PACSIN3, NCKAP5L, ZC3HC1, IARS1, SLC7A11, PARD6G, CTNNA1, SLC12A2, PCYT1A, PDE4D, PRKAR1A, SRGAP2, CHD4, TOMM22, THOC1, HCFC1, MYO18A, TMEM230, SZRD1, BCR, MPHOSPH6, ERCC6L, ADD1, HNRNPA3, MCMBP, ZC3H14, NACA, LIG3, SNRNP200, CHMP2B, ARHGAP17, RCOR1, POP1, TASOR, LIMA1, RAB6A, TIAM1, HDGFL3, SLC39A10, MED1, BNIP2, NUP210, NIBAN2, THOC5, PRKCA, UBE2O, WIPF2, PRPF3, PPIP5K2, EPS15, SP100, NSUN2, HEXIM2, SUPT5H, XRN2, DNMT1, SCML2, HNRNPLL, ERCC5, ATP2B1, CNNM4, PTPN2, RICTOR, CUL4A, NHSL3, PABPN1, WDR75, HSP90AA1, NUCLEOLIN, SRRT, TSC22D4, TLN1, PYGO2, PWP1, MTOR, RANBP10, HNRNPD, RPRD1B, BRCA1, IGF2R, DOT1L, RBM12, RALBP1, NIFK, TMX4, USO1, RTF1, TRAFD1, EIF3G, RECQL5, GPATCH2, WDCP, OSBPL8, CARHSP1, CDYL, ATF2, DDX20, POGZ, LAT2, SLC38A1, ZDHHC20, WWTR1, RRAGC, RCC1, WWOX, CLNS1A, MEPCE, PCM1, TAF12, TBC1D9B, TFPT, ZMYM2, KMT2D, BRD4, BAP1, CIZ1, PAXX, PDS5B, ITSN1, ARK2N, CLK3, NPM3, CASC3, RALGAPA1, GOPC, ANAPC1, TOPORS, RBM14, DCAF8, FAT4, SIN3A, CPD, CERS2, PEX14, MACF1, MAP1S, RBM25, EIF4G3, MCM10, PSMD2, SNTB1, NUCKS1, KMT2A, GYS1, SNX15, IRF2BPL, NRDC, CWF19L2, CDC23, KMT2B, BRAF, ACSS2, WDR70, HERC2, FAM169A, RIOK2, EEF2K, VCP, ABLIM1, PAXBP1, SIRT1, ZBTB7A, PRRC2C, CCDC86, TRIM33, MAGED2, PPP1R10, WAPL, COG4, CAD, SQSTM1, KHDRBS1, CLN3, CNOT2, INF2, TOPBP1, HNRNPA2B1, REPIN1, CAMSAP2, BRD2, RALGAPB, EDC3, AHCTF1, MCRIP1, SF1, NR2C2, GAPDH, SLC35B2, NELFA, HMGXB4, TIMCC, SARNP, ARHGEF7, EFTUD2, DHX34, RRM2, AGFG1, JMJD1C, ITSN2, ZNF280C, ERBIN, ARID1A, HSPA4, CCNYL1, RBM5, MCRIP2, MORC2, MED24, CHD3, PSMD9, MRTFA, USP24, MCM2, ERCC6, LIN52, TNS3, SLC26A2, RPS6KA3, G3BP1, DDX42, HNRNPUL2, MAVS, HEXIM1, SMARCD2, BRF1, SAMD1, CTTN, RB1, POM121C, PDAP1, DVL3, SON, RBM33, KAT6A, TRPS1, SMN1, DBN1, POLR1F, GRIPAP1, TACC2, RIC8A, YWHAE, HS1BP3, DKC1, TGOLN2, GAPVD1, NECTIN1, SMARCE1, RALY, USP6NL, GJA1, RAPH1, TICRR, TLE3, RFC1, RBM23, SPTAN1, ASAP2, LASP1, EPHA3, MFSD6, PKP4, PIP4P2, DAXX, SLC4A2, ADAM22, CASZ1, RBM34, RFX7, ATG2B, NUMBL, CCDC43, HP1BP3, SYMPK, PRR12, MARK3, ERRFI1, STRIP1, ATG16L1, BCOR, LMNA, LENG8, HNRNPM, PALM, NRBP1, MCM6, SRSF2, YBX1, UPF1, MAPT, BCLAF3, RRP15, RABL6, GDI2, EPRS1, RCOR2, SYNRG, CDC26, KNOP1, JUND, SUB1, SENP7, ANKRD17, SUDS3, HSD17B4, KIF3A, RAF1, IWS1, EAF1, FKBP15, CCNB2, DVL2, RNF214, EPB41L1, ENTR1, SMIM13, SRSF9, PAK4, PDLIM4, EIF1AD, SRSF10, PIAS2, PEA15, PGM3, SOWAHC, HMGN1, BET1, PUM2, OPHN1, HNRNPC, LRRFIP1, SCAP, TALDO1, ZNF217, CTR9, RBM8A, PRKAR1B, OSBP, ADSL, PABIR2, SUPT16H, PELP1, FAM53C, RBM15, PPP1R7, WDR77, TOP2A, HMOX1, KTN1, LUZP1, DDHD1, MATR3, CDS2, FGD1, UFD1, SNRNP70, CDK1, DNAJC21, MARCKSL1, HMGCS1, NAF1, FAM193A, VDAC1, HIRIP3, TLK2, EBAG9, DENR, NPM1, BAIAP2L1, RAD21, EPB41, SCAF4, FAM174C, WDR20, ATRX, CLK2, SMARCC2, TPI1, MTRES1, ARGLU1, PARD3, MAP3K7, VPS50, CCDC9, SSBP3, PPFIA1, CEP170, USP20, SAP30L, FERMT2, DCAF6, ERF, DOP1B, USP8, EIF4EBP1, POLR2A, HNRNPUL1, CPSF7, CHL1, CDCA8, GOLGA5, FOXO3, TMEM87A, CGN, ZBTB3, PHF8, EI24, USP10, OGFR, YTHDF2, EIF2A, KDM1A, CTNND1, ACIN1, RLF, RRP12, MED12, RNF20, MPZL1, FLII, CALU, DYNC1LI2, BLOC1S3, VIM, PCNP, WRN, NELFB, MAP7D1, REEP4, KIDINS220, FAM177A1, MAGEA4, EML4, BIRC6, RBM39, GNL1, GZF1, BICRAL, ZNF652, EIF4A3, BABAM1, SRPK2, TRA2A, RELL1, NOPCHAP1, SLTM, MIDEAS, MYPN, SBNO1, OTUD4, HDGF, SNTB2, WEE1, PTMA, DDX10, BET1L, VCPIP1, UBE2J1, EHMT2, PATJ, NHERF1, CHAMP1, CAV2, NIPBL, CEP43, DPYSL3, BSG, CLSPN, CSTF2, MIER1, GPS1, LRRC47, TMCC1, ATP2A2, MTMR2, LNPEP, WIZ, ADAM17, NUMA1, YLPM1, ZC3H4, ANKRD11, SLC20A2, HSF1, ABI2, MDN1, SMC4, SSX2IP, BOD1L1, TJAP1, TMOD3, MIOS, MTDH, PHF21A, PAK1, PRKRA, PPP2R5D, PRKDC, C2CD2L, CCDC85C, SKA3, WDR44, TMEM131, ZC3H13, DNAJC17, C2CD5, SDAD1, FBXO4, RAD18, ZC3HAV1, CYBRD1, RBMX2, GPBP1, SCAF1, FNBP1L, C19orf47, POLD3, ARRB1, QSER1, IRS1, NOP56, FNBP4, FANCD2, ATXN2L, NDRG3, NMT1, CD44, GMPS, MGA, SEC16A, GTF3C4, SRC, FKBP5, MAPK3, CAVIN2, DDX24, VGLL4, NCAPD2, SKIC2, MCM4, KIAA1143, SLC4A7, PHKA2, ZNHIT3, TSLIG2, MYBBP1A, TCEAL3, TP53BP1, ZNF768, ZC3H11A, RBL2, SAC3D1, CAMSAP3, CFL2, CDCA7L, TACC3, TERF1, ARID4A, CHERP, AFDN, TMSB4X, DDX54, SAP30, DNAJC1, SLC35H1, EXOSC9, TOR1AIP1, GATAD2A, YTHDC1, ALDOA, LRRFIP2, STX4, TCOF1, GBF1, BNIP3L, MYO1C, CCDC6, NOL8, MAPK14, BUD13, PTGES3, PSMD1, TFAP4, TPD52L2, TRIM28, RBL1, CDK7, BCLAF1, ZNF358, ZNF592, SDE2, ANKRD13D, TRIM24, MYH10, SPTBN1, ARHGEF18, EIF4H, XPO4, SSB, ATP1A1, SURF6, GPATCH8, REPS1, AAGAB, IRF2BP1, MAP4K4, ILF3, RBM19, UBE2Z, PHC2, LMO7, SFSWAP, USP40, SCAMP3, TOM1L1, ATAT1, CDCA3, KLC2, CEP131, CRK, CTDP1, SMG9, SF3B2, ZDHHC5, VPS26B, MTA1, ZFR, RNF185, RRP1B, ANKLE2, ACBD5, DYNC1H1, RPS6KB2, ITPRID2, PTPN12, RSL1D1, MPHOSPH10, BCL2L12, ARHGEF11, PAGR1, RPL12, HDAC4, HSP90B1, ISL2, EMSY, MTA2, RPL23A, NUFIP2, NHSL1, BRD3, CCDC82, OCIAD1, ARHGAP1, PBXIP1, PPFIBP1, PAFAH1B2, WASHC2C, TAOK1, ZMYND8, STK4, RPAP3, YAP1, SEC61B, HAUS6, ABCC5, WNK1, CFL1, DNAJC5, ZNF687, SURF2, SNX25, WDHD1, FARP1, ARHGEF26, FCHO2, CTPS2, UBAP2L, PCBP1, CCNK, UBXN7, ZCRB1, RAB11FIP1, PI4KB, PIEZO1, PRPF38A, PHC3, TTYH3, MAP2, PIK3C2A, OSBPL9, PPIL4, TOX4, BCL7C, SKP2, STMN1, GPALPP1, PURB, ADNP, ARFGEF2, ZMYM3, RAB11FIP5, CHD7, SRSF5, DYNC1LI1, SMG7, DSN1, SORBS2, PDCD4, SF3A3, ZRANB2, EP300, YY1, SLC9A1, ADGRL2, UIMC1, GIGYF2, LAS1L, AFF4, SRRM2, TPR, NOLC1, PATL1, ARHGAP4, MRE11, TK1, F11R, NAP1L1, PXN, LATS1, PLEC, RPS3A, LEMD3, ATXN2, ANKHD1, NCOR2, CPSF1, FAM117B, EIF4B, SNIP1, NELFE, SRSF3, HNRNPL, IRF2BP2, FMNL2, MAP3K20, SLC39A3, MEF2D, MTFR1L, AKAP13, MTCL2, TMX1, MLF2, CNNM3, GIT1, MAP1B, EFR3A, LAMTOR1, TXNRD3, PIAS3, MAP3K2, MIEF1, ABL2, MDC1, HNRNPH1, HSPB1, NGDN, DEK, FIP1L1, MPP2, KPNA2, SRRM1, CIC, ARFGEF1, RSRC2, XPC, RABEP1, IGF2BP1, NUP35, GOLGA4, MTX3, STAU1, DENND4C, CCNY, HTATSF1, CENPA, ANK2, U2AF2, SUGP1, KHSRP, USP9X, MARCKS, STK3, AKAP12, WIPI2, MTF1, KMT2C, NEDD1, TFIP11, PCDH18, CAAP1
Column: 41698_2022_296_MOESM3_ESM.xlsx-12-Gene_names
Caption: We were able to quantify 10,47**2**  Supplementary_table_2

Paper: PMC9296622 (part 5 of 6)
